Paper: PMC13517530
Source: Rummagene, which extracts columns of genes from supplementary tables. Genes are given as human symbols even where the study used another organism, and not in the table's order.

Column: v1.xml-Table_2-Nearest_Gene
Genes (18): PTGR2 ISCA2 VRTN PSEN1 AREL1 BBOF1 LTBP2 LIN52 PIGH ALDH6A1 COQ6 DPF3 EXD2 SYNDIG1L PGF NPC2 EIF2S1 ABCD4

Column: v1.xml-Table_3-Nearest_Gene
Genes (17): NPC2 ABCD4 BBOF1 PIGH ISCA2 LIN52 SYNDIG1L PTGR2 ENTPD5 EXD2 MMRN2 PGF AREL1 VRTN LTBP2 MIB1 ALDH6A1
